Source: Rummagene, which extracts columns of genes from supplementary tables. Genes are given as human symbols even where the study used another organism, and not in the table's order.

Genes (714): A2M ABL2 ACKR3 ACTG2 ACTN1 ADAM19 ADAMTS1 ADAMTS4 ADAMTS9 ADAP2 ADARB1 ADCY3 ADGRE5 ADGRL3 ADH1B ADH5 ADIRF ADM ADRA2A ADRA2C AEBP1 AHNAK AHNAK2 AKAP1 AKAP12 AKR1C1 ALCAM ALDH1A1 ALDH1B1 ANGPT1 ANGPT4 ANGPTL1 ANKRD29 ANTXR1 ANXA2 ANXA5 AP2S1 APOE APOLD1 AQP1 ARHGAP21 ARHGAP29 ARHGEF7 ARID5B ARL6IP5 ARPC1A ART4 ASPN ATF3 ATP13A3 ATP1A2 ATP1B2 ATP5MC2 ATP6V0E1 ATP6V1G1 AVPR1A B2M BACE2 BAG2 BASP1 BCAM BHLHE40 BST2 BTF3 BTG1 BTG2 BTG3 C11orf96 C12orf57 C1R C1S C7 CA12 CABIN1 CACNA1A CALM1 CALM2 CALR CALU CAMKK1 CANX CAPN2 CARHSP1 CASQ2 CAV1 CAV2 CAVIN3 CBLN1 CCDC6 CCDC80 CCDC85B CCL2 CCL8 CCN2 CCN3 CCN5 CCNL1 CD276 CD44 CD59 CD63 CD99 CDC42EP3 CDC42EP4 CDH13 CDH6 CDKN1A CDKN1C CEBPD CELF2 CES1 CFH CFL2 CH25H CIRBP CISD1 CKAP4 CKB CLIC4 CLIP1 CLMN CLSTN2 CLTB CMPK1 CNN1 CNR1 CNTN4 COL15A1 COL18A1 COL1A1 COL1A2 COL3A1 COL4A1 COL4A2 COL5A1 COL6A1 COL6A2 COL6A3 COL8A1 COX4I2 COXFA4L2 CPE CPM CPXM2 CREM CRIM1 CRIP1 CRIP2 CRISPLD2 CRLF1 CSDC2 CSGALNACT1 CSRNP1 CSRP1 CSRP2 CST3 CTHRC1 CTSB CTSK CUX1 CXCL12 CXCL3 CYB5R3 CYCS CYFIP2 DAAM1 DAB2 DAP DCN DENND3 DES DLC1 DMD DNAJA1 DNAJB1 DOCK8 DPYSL3 DST DSTN DUSP8 EBF1 EBF2 ECRG4 EDIL3 EDNRA EFEMP1 EFEMP2 EFHD1 EGFLAM EGLN3 EGR1 EHD2 EIF1 EIF4A3 ELK3 ELN EMILIN1 EMP1 EMP3 ENAH ENG ENO1 ENTPD3 EPHX1 EPS8 ERRFI1 ESAM EXT1 EZR FABP3 FABP4 FAM107B FAM114A1 FAM162B FAT3 FAU FBLIM1 FBLN1 FBLN2 FBN1 FBXL13 FBXL22 FGD4 FGF2 FGF7 FGFR1 FHL2 FHL5 FKBP5 FLNA FLNB FLNC FMO2 FMOD FN1 FNBP1 FNDC3B FNIP2 FOS FOXC1 FOXP1 FRMD4A FRZB FSTL1 FSTL3 FTH1 FTL GABARAPL1 GADD45B GADD45G GAPDH GAS6 GATA6 GBE1 GEM GGT5 GJA1 GJA4 GLRX5 GLS GOLGA4 GPC1 GPR20 GPR4 GPRC5C GPX3 GRIP2 GRN GUCY1A2 GUCY1B1 GYPC H1-0 H1-10 H3-3B HCFC1R1 HDLBP HES1 HES4 HEY2 HEYL HILPDA HLA-A HLA-B HLA-C HMCN2 HNRNPA1 HOPX HRC HRH2 HSD17B6 HSP90AB1 HSP90B1 HSPA1A HSPA1B HSPA5 HSPA6 HSPB7 HSPD1 HSPG2 HTR2A HTRA1 ID1 ID2 ID3 ID4 IDH2 IER2 IER5 IFITM2 IGFBP2 IGFBP4 IGFBP7 IL32 IL33 IL6 IL6ST INHBA INTU IRF1 ISYNA1 ITGA1 ITGA11 ITGA5 ITGA8 ITGB1 ITGBL1 ITIH5 ITPK1 ITPRIPL2 JAG1 JUN JUNB JUND KAZN KCNA5 KCNAB1 KCNE4 KCNK6 KDELR2 KIAA0040 KIF5B KLF2 KLF9 KLHL23 KRT18 KRT8 LAMA2 LAMA4 LBH LGALSL LGI4 LHFPL2 LINGO1 LITAF LMCD1 LMOD1 LOXL1 LPAR1 LRP1 LRRC10B LTBP1 LTBP2 LTBP4 LUM MACF1 MAFB MAOB MAP1B MAP3K20 MAP3K7CL MAPRE2 MATN2 MBNL1 MBNL2 MCAM MEDAG MEF2B MEF2C MFAP4 MFAP5 MFGE8 MGAT1 MGP MGST3 MICAL3 MIDN MINDY2 MLXIP MMP23B MOB2 MORF4L2 MPZL1 MRAS MRGPRF MSX1 MT1A MT1E MT1M MTCH1 MTHFD1L MTHFD2 MUSTN1 MVP MXRA7 MXRA8 MYC MYDGF MYH10 MYH9 MYLK MYO1B MYO9B MYOF MYOM1 NAV2 NCOR2 NDRG2 NEDD9 NET1 NEURL1B NFIA NFIC NFIL3 NFIX NFKBIA NHSL2 NIBAN2 NID1 NMNAT2 NNMT NOTCH3 NPNT NR4A1 NR4A2 NRARP NRGN NRIP2 NRP2 NT5DC2 NTN4 NTRK2 NUCB2 NUDT4 OAZ2 OLFML2A OR51E1 OSBPL1A P2RX1 P4HB PABIR1 PALLD PALM2AKAP2 PARVA PAWR PCDH7 PCSK7 PDE4D PDE5A PDGFA PDGFRB PDIA3 PDIA6 PDK4 PDLIM2 PDLIM3 PDLIM4 PDLIM7 PEA15 PFDN5 PFKP PGF PHLDA1 PHLDA2 PHYHIP PIGT PIM1 PIP5K1B PKD1 PKM PLAC9 PLCXD3 PLEKHG3 PLIN2 PLK2 PLN PLOD2 PLPP1 PLPP3 PLXDC2 PNRC1 PODN POSTN PPFIBP1 PPIB PPM1L PPP1CB PPP1R10 PPP1R12C PPP1R15A PPP1R3B PPP1R3C PRELP PRKAA2 PRKAG2 PROCR PRPH PRSS23 PRUNE2 PSAP PTGDS PTGIS PTK2 PTMA PTP4A2 PTP4A3 PTTG1IP PXDN PYGB RAB20 RAB23 RAB31 RAB6B RARRES2 RASD1 RASGRP2 RASL11A RASL12 RASSF1 RASSF3 RBPMS2 RCAN2 RCN1 RCN3 RERGL REV3L REXO2 RFTN1 RGS16 RGS5 RGS6 RHOB RNF152 RNF180 RPL10 RPL10A RPL14 RPL18 RPL19 RPL21 RPL23 RPL23A RPL24 RPL26 RPL29 RPL34 RPL35A RPL37A RPL39 RPL41 RPL7 RPL7A RPS13 RPS14 RPS16 RPS19 RPS25 RPS26 RPS27 RPS27A RPS27L RPS28 RPS3A RPS5 RPS7 RPS8 RRBP1 RTN4 S100A10 S100A11 S100A13 S100A16 S100A4 S1PR3 SAMHD1 SASH1 SCN3A SCRG1 SCUBE3 SDC4 SDF2L1 SEC61A1 SELENBP1 SELENOP SEPTIN4 SEPTIN7 SERPINE1 SERPINF1 SERPINI1 SERTAD1 SGCD SGIP1 SH3BGRL SH3BGRL3 SH3BP5 SH3D19 SH3KBP1 SHOX2 SLC1A5 SLC38A10 SLC38A11 SLC39A14 SLC7A2 SLCO3A1 SLIT3 SLITRK4 SLN SLX9 SMAD7 SMARCD3 SNCG SNX9 SOCS3 SOD3 SORBS1 SORBS2 SPARCL1 SPATS2L SPECC1 SPINT2 SPRY2 SPTAN1 SRSF7 SSH1 SSR3 SSR4 SULF1 SUMO2 SUSD2 SUSD5 SVIL SYF2 SYNE2 SYNJ2 SYNPO2 TAF7 TBC1D1 TBX2 TBXA2R TCEAL1 TCEAL3 TCEAL4 TCF15 TENT5A TES TFRC TGFBI TGM2 THBS1 THBS2 THRA THY1 TIMP1 TIMP2 TIMP3 TIMP4 TINAGL1 TJP1 TLE2 TLE5 TM4SF1 TMEM176A TMEM176B TMEM38B TMEM47 TMSB10 TMSB4X TNC TNS2 TNXB TOB1 TOB2 TOMM7 TPD52L1 TPI1 TPM4 TSC22D1 TTC3 TUBA1B TUBB TUBB6 TXNIP TXNRD1 UACA UBA2 UPP1 UQCRB USP2 UTRN VCAN VGLL3 VIM VPS13A WFDC2 WTIP WWTR1 YBX1 YBX3 YWHAH ZBTB7C ZFAND5 ZFHX3 ZFP36 ZNF331 ZNF703
Column: pone.0296264.s012.xlsx-S3_File_SMC1_vs_SMC2-Unnamed_0; pone.0296264.s012.xlsx-S3_File_SMC1_vs_SMC2-gene

Genes (1145): A1BG A2M ABCA10 ABCA6 ABCA8 ABCA9 ABCC9 ABI3BP ABLIM1 ABRACL ACADL ACKR3 ACTA2 ACTB ACTG1 ACTN1 ACTN4 ADAMTS1 ADAMTS4 ADAMTS5 ADAMTSL3 ADD1 ADD3 ADGRD1 ADH1B ADH1C ADH5 ADIPOR2 ADIRF ADM AFAP1L2 AFDN AGT AGTR1 AHNAK AHR AKAP1 AKAP12 AKR1C1 AKR1C2 AKR1C3 ALCAM ALDH1A1 ALDH1A3 ALDH1L1 ALDH2 ALKAL2 AMD1 ANAPC16 ANGPT2 ANGPTL1 ANGPTL2 ANGPTL4 ANGPTL7 ANKH ANKRD37 ANPEP ANXA5 AOPEP AOX1 AP2S1 APBB1IP APBB2 APLP2 APOC1 APOD APOE APP AQP1 AQP3 AR AREG ARF4 ARGLU1 ARHGAP10 ARHGAP20 ARHGAP29 ARHGAP42 ARHGDIB ARHGEF28 ARID5B ARL4C ARPC1B ARPC2 ARPC3 ARPC5 ASAP1 ASPN ATF3 ATP13A3 ATP1A2 ATP5F1E ATP5ME ATRX ATXN7L3B BACE2 BAMBI BASP1 BBX BCR BEX3 BGN BHLHE40 BHMT2 BIN1 BLOC1S1 BLTP1 BLVRB BMP3 BMP7 BMP8B BOD1L1 BRD2 BRI3 BSG BST2 BTBD3 BTG1 BTG2 C11orf96 C12orf57 C15orf61 C19orf33 C1R C1S C1orf21 C3 C3orf70 C7 CA11 CALCOCO2 CALCRL CALM1 CALM2 CALR CALU CAP1 CAPNS1 CAPZB CARHSP1 CAV1 CAV2 CAVIN1 CAVIN2 CAVIN3 CBX5 CBX7 CC2D1A CCDC102B CCDC69 CCDC71L CCDC80 CCL13 CCL19 CCL2 CCN2 CCN3 CCN4 CCN5 CCND1 CCNL1 CCSAP CD151 CD248 CD302 CD34 CD55 CD59 CD81 CD9 CDC42EP4 CDC42EP5 CDH11 CDH13 CDH19 CDK19 CDK2AP2 CDKN1C CDKN3 CDO1 CEBPB CEBPD CELF2 CENPC CEP131 CERCAM CERT1 CES1 CFD CFH CFL1 CHCHD10 CHI3L1 CHI3L2 CHL1 CHLSN CHN1 CHPF CHRDL1 CHSY1 CILP CIRBP CITED1 CITED2 CKAP4 CLDN1 CLEC11A CLIC4 CLMN CLU CMKLR1 CMYA5 CNN3 CNOT8 CNTN1 CNTN4 COCH COL12A1 COL14A1 COL15A1 COL1A1 COL1A2 COL21A1 COL28A1 COL3A1 COL4A1 COL4A2 COL5A1 COL5A2 COL5A3 COL6A1 COL6A2 COL6A3 COL8A1 COL9A3 COMP COX6C COXFA4L2 CPB1 CPE CPNE3 CREB3L2 CREB5 CREG1 CRIP1 CRIP2 CRISPLD2 CRLF1 CRYAB CSPG4 CSRP1 CST3 CTHRC1 CTSA CTSB CTSC CTSD CTSH CTSK CTSZ CUTC CXCL1 CXCL12 CXCL14 CXCL2 CXCL3 CYB5A CYBRD1 CYGB CYP1B1 CYP26B1 CYP4B1 CYP4X1 DAAM2 DAB2 DAP DCBLD2 DCLK1 DCN DCXR DDAH2 DDIT4 DDX17 DDX39B DDX3X DDX5 DEPP1 DHRS3 DIO2 DIO3 DISP1 DIXDC1 DKK3 DNAJB4 DNASE1L3 DOCK5 DOCK9 DPP4 DPP7 DPT DPYSL3 DRAP1 DSE DST DUSP1 DUT DYNLL1 DYNLT1 EBF1 EBF2 ECRG4 EDIL3 EFEMP1 EFHD1 EFNA1 EFNB1 EGFR EGR1 EGR3 EHBP1 EID1 EIF1 EIF1B EIF4A2 EIF4B EIF5A ELANE ELL2 ELMO1 ELOB EMILIN1 EMILIN2 EMP2 EMP3 ENAH ENDOD1 ENG ENO1 ENTPD2 EPB41L2 EPC1 EPHA3 EPHX1 EPN2 EPS8 ERBB2 ERRFI1 ETV1 EVA1B EZR F10 F2R F3 FAM107A FAM114A1 FAM184A FAM3C FAM43A FAM89B FAP FAXDC2 FBLIM1 FBLN1 FBLN2 FBLN5 FBN1 FBXO32 FCGRT FGD4 FGD6 FGF13 FGF7 FGFBP2 FGFR1 FGFR2 FGL2 FHL2 FHL3 FILIP1 FKBP10 FKBP11 FLNA FLRT2 FLRT3 FMO1 FMO2 FN1 FNBP1 FOS FOSB FOXC2 FOXD1 FOXD2 FOXN3 FOXO1 FOXP2 FRMD4A FRMD4B FSCN1 FSTL1 FUS FXYD1 FXYD5 FXYD6 FYN FZD2 G0S2 GABARAPL1 GADD45A GALNT1 GALNT10 GALNT15 GALNT5 GAP43 GAPDH GAREM1 GAS1 GAS6 GAS7 GCHFR GFRA1 GGT5 GLI1 GLUL GNAI2 GNAQ GNAS GNG11 GNG5 GNS GOLGB1 GOLIM4 GOLM2 GPC1 GPC3 GPM6B GPNMB GPRC5A GPSM2 GPX3 GRAMD2B GSN GSTO1 GUCY1A1 GUK1 GYPC H1-0 H1-10 H2AZ1 H3-3B H4C3 HAS1 HAS2 HCFC1R1 HDGFL3 HDLBP HES1 HES4 HEXIM1 HEYL HGF HIF1A HIF3A HILPDA HINT1 HLA-E HLF HMCN1 HMGA1 HMGB2 HMGCR HMGN1 HMGN2 HNRNPA1 HNRNPA2B1 HNRNPA3 HNRNPH3 HOXA7 HP HRCT1 HSF4 HSP90B1 HSPA1B HSPA2 HSPA5 HSPA6 HSPB1 HSPB6 HTRA1 HTRA3 ID1 ID2 ID4 IDS IER2 IER5 IFI27 IFRD1 IFT20 IGF1 IGFBP3 IGFBP4 IGFBP5 IGFBP6 IGFBP7 IGSF10 IKBIP IL18 IL32 INAFM1 INHBA INTS6 IPO5 IRF1 IRS2 IRX3 ISM1 ISYNA1 ITGA1 ITGA10 ITGA2 ITGA5 ITGA6 ITGAV ITGB1 ITGB4 ITGB5 ITGB8 ITGBL1 ITM2A ITPRIPL2 IZUMO4 JAG1 JAM2 JUN JUNB JUND KANK4 KCNK2 KCNT2 KCTD12 KCTD9 KDELR2 KDELR3 KIAA0040 KIAA1217 KIF22 KLF15 KLF2 KLF3 KLF4 KLF5 KLF9 KMT2A KMT2E KRT19 KTN1 L1TD1 LAMA2 LAMA4 LAMC1 LBP LCNL1 LEPR LEPROT LGALS1 LGALSL LGI4 LHFPL6 LIMD1 LMAN1 LMCD1 LMNA LMO3 LMO7 LMOD1 LMTK1 LONRF1 LOXL1 LPAR1 LPCAT2 LPP LRP1 LRRC59 LRRFIP1 LRRN4CL LTBP1 LTBP2 LTBP4 LUC7L3 LUM LXN LY6K LZTS1 MAB21L1 MACF1 MAF MAFB MAFF MAGED1 MAGED2 MAN1A1 MAOA MAP1B MAP1LC3B MAP3K20 MAP4 MAP4K4 MAPK10 MARCKS MARCKSL1 MATN2 MAZ MCAM MCTP1 MDK MEOX2 METRNL MFAP4 MFAP5 MFGE8 MGST1 MICAL2 MID1IP1 MIF MINDY2 MISP3 MKLN1 MLPH MLXIPL MMP2 MMP3 MRAS MRC2 MSN MSRB3 MSX1 MT-CYB MT-ND1 MT-ND2 MT-ND3 MT-ND4 MT-ND4L MT-ND5 MT1A MT1E MT1G MT1M MT1X MTCH1 MTSS1 MTUS1 MXD4 MYC MYCBP2 MYDGF MYH10 MYH9 MYL12A MYL12B MYL6 MYL9 MYO10 MYO1D MYO6 MYOC MZT2B N4BP2L2 NAMPT NAP1L1 NAPG NAV1 NBL1 NDRG1 NDRG2 NDUFS5 NEGR1 NFE2L2 NFIL3 NFKBIZ NGFR NHERF2 NHS NIBAN2 NICOL1 NID1 NLGN1 NME2 NNMT NOL3 NOTCH3 NOVA1 NPDC1 NPM1 NPR1 NR1D1 NR1D2 NR1H3 NR2F1 NR2F2 NR4A1 NR4A2 NREP NRP2 NTRK2 NTRK3 NUAK1 NUCB2 NUCKS1 NUPR1 OAF ODC1 OGFRL1 OLFML2A OLFML3 OMD OSR2 OST4 OSTC P2RY14 P3H1 P4HB PACSIN3 PAK3 PAMR1 PAPLN PARM1 PBX1 PCLAF PCM1 PCSK1 PCSK5 PCYOX1 PDCD5 PDE4D PDE4DIP PDGFA PDGFRL PDK4 PDLIM1 PDLIM3 PDLIM7 PDPN PDS5B PDZRN3 PDZRN4 PEAK1 PEAR1 PEBP1 PER3 PERP PFN1 PGM2L1 PHACTR2 PHACTR3 PHGDH PHIP PHLDA1 PHLDA2 PHLDB1 PHLDB2 PHPT1 PI16 PID1 PIK3R1 PIM1 PJA2 PKDCC PKIG PKM PLA2G2A PLAAT3 PLAC9 PLAGL1 PLAU PLCB4 PLCG2 PLCXD3 PLEC PLEKHA2 PLEKHA4 PLEKHB1 PLEKHH2 PLIN2 PLLP PLOD2 PLP1 PLP2 PLPP3 PLS3 PLXNA4 PMP22 PNISR PNKD PNN PNRC1 PNRC2 PODN PODNL1 POMP POSTN POU2AF2 PPDPF PPFIBP1 PPIB PPIC PPIG PPL PPM1K PPP1CB PPP1R10 PPP1R12A PPP1R12B PPP1R14B PPP1R15A PRDX4 PRELID1 PRELP PREPL PRG4 PRKCA PRKX PRNP PROX1 PRSS23 PRXL2A PSAP PSME2 PTBP3 PTCH1 PTGDS PTGES PTGFR PTGIR PTGIS PTGS2 PTMA PTMS PTPN11 PTPN13 PTPN9 PTX3 PXDC1 PXN PYCR1 RAB13 RAB30 RAB31 RAB3IL1 RAI2 RAMP2 RAP1B RARRES2 RASAL2 RASD1 RASSF4 RASSF8 RBM25 RBM3 RBM39 RBM43 RBMS3 RCN1 RCN3 RECK RELL1 RETREG1 REV3L RFLNA RGMA RGS16 RGS2 RGS22 RGS3 RGS6 RHOB RHOBTB3 RHOC RHOJ RIC3 RIMKLB RNASE4 RNF152 RNF157 RNF19A RO60 ROBO1 RPS27L RRAD RRAS RSBN1L RTKN RTN4 RUNX1T1 S100A10 S100A16 S100A6 S100B SAA1 SASH1 SAT1 SBDS SBSPON SCARA5 SCCPDH SCN7A SCN9A SCUBE1 SDC2 SDC4 SDF2L1 SEC31A SEC61B SEC61G SEC62 SELENOP SELENOS SELENOW SEMA3B SEMA5A SEPTIN7 SEPTIN9 SERF2 SERPINA5 SERPINE1 SERPINE2 SERPINF1 SERPING1 SERPINH1 SERTAD1 SET SF1 SFRP1 SFRP2 SFRP5 SH3BGRL3 SH3BP5 SH3PXD2A SHISA3 SHISA6 SIPA1L2 SLC12A2 SLC16A2 SLC16A7 SLC19A2 SLC1A2 SLC20A1 SLC22A3 SLC2A1 SLC43A3 SLC44A1 SLC44A2 SLC6A20 SLC7A2 SLC8A1 SLCO1C1 SLIT3 SLPI SMAD3 SMC4 SMIM14 SMOC2 SNED1 SNX21 SOCS3 SOCS5 SOD2 SOD3 SON SORBS1 SORL1 SOX5 SOX6 SOX8 SOX9 SPARC SPARCL1 SPART SPATA6 SPATS2L SPHK1 SPOCK1 SPON2 SPRED2 SPRY1 SPRY2 SPRY4 SPTAN1 SPTBN1 SQLE SREBF2 SRGN SRM SRPX SRRM2 SRSF3 SRSF5 SRSF7 SSPN SSR3 ST3GAL4 ST3GAL5 STARD13 STEAP4 STIM2 STK38 STMN1 STOM STXBP6 SULF1 SUN2 SVEP1 SYNE2 SYNJ2 SYNM SYNPO SYNPO2 SYTL4 TAC1 TACC1 TAF7 TAGLN TBX18 TC2N TCEA3 TCF4 TENM2 TENT5A TET1 TFPI TFPI2 TGFB1 TGFB1I1 TGFBR2 TGFBR3 TGM2 THBD THBS1 THBS2 THBS4 THSD1 THY1 TIAM1 TIMP1 TIMP3 TJP1 TKT TLE1 TLE4 TLNRD1 TLR4 TM4SF1 TMED3 TMED9 TMEM119 TMEM176A TMEM176B TMEM208 TMEM45A TMSB10 TMSB4X TMT1A TMTC1 TNC TNFAIP2 TNFAIP6 TNFAIP8 TNFRSF12A TNFRSF19 TNFSF10 TNIK TNNC1 TNNT2 TNRC6B TNS1 TNS2 TNXB TOB1 TPD52 TPD52L1 TPM1 TPM2 TPM3 TPM4 TRA2B TRIB2 TRIM22 TRNP1 TRPS1 TSC22D1 TSKU TSPAN14 TSPAN4 TSPAN8 TSPO TSPYL2 TTC3 TUBA1A TUBA1B TUBA1C TUBB TUG1 TUT4 TWIST2 TXN TXNDC17 TXNIP TYRO3 UACA UAP1 UCHL1 UNC5B UPP1 UQCRH USP53 USP54 VAMP2 VAT1 VCAN VEGFA VEGFD VIM VIT VMP1 VSIR WASF2 WNT5B WNT6 WWTR1 XG YAP1 YBX1 YIF1A YWHAE YWHAH ZBTB16 ZBTB20 ZC3H13 ZC3H6 ZEB2 ZFAND5 ZFP36 ZMAT1 ZNF322 ZRANB2
Column: pone.0296264.s012.xlsx-S4_File_Fib_Markers-Unnamed_0

Genes (1143): A1BG A2M ABCA10 ABCA6 ABCA8 ABCA9 ABCC9 ABI3BP ABLIM1 ABRACL ACADL ACKR3 ACTA2 ACTB ACTG1 ACTN1 ACTN4 ADAMTS1 ADAMTS4 ADAMTS5 ADAMTSL3 ADD1 ADD3 ADGRD1 ADH1B ADH1C ADH5 ADIPOR2 ADIRF ADM AFAP1L2 AFDN AGT AGTR1 AHNAK AHR AKAP12 AKR1C1 AKR1C2 AKR1C3 ALCAM ALDH1A1 ALDH1A3 ALDH1L1 ALDH2 ALKAL2 AMD1 ANAPC16 ANGPT2 ANGPTL1 ANGPTL2 ANGPTL4 ANGPTL7 ANKH ANKRD37 ANPEP ANXA5 AOPEP AOX1 AP2S1 APBB1IP APBB2 APLP2 APOC1 APOD APOE APP AQP1 AQP3 AR AREG ARF4 ARGLU1 ARHGAP10 ARHGAP20 ARHGAP29 ARHGAP42 ARHGDIB ARHGEF28 ARID5B ARL4C ARPC1B ARPC2 ARPC3 ARPC5 ASAP1 ASPN ATF3 ATP13A3 ATP1A2 ATP5F1E ATP5ME ATRX ATXN7L3B BACE2 BAMBI BASP1 BBX BCR BEX3 BGN BHLHE40 BHMT2 BIN1 BLOC1S1 BLTP1 BLVRB BMP3 BMP7 BMP8B BOD1L1 BRD2 BRI3 BSG BST2 BTBD3 BTG1 BTG2 C11orf96 C12orf57 C15orf61 C19orf33 C1R C1S C1orf21 C3 C3orf70 C7 CA11 CALCOCO2 CALCRL CALM1 CALM2 CALR CALU CAP1 CAPNS1 CAPZB CARHSP1 CAV1 CAV2 CAVIN1 CAVIN2 CAVIN3 CBX5 CBX7 CC2D1A CCDC102B CCDC69 CCDC71L CCDC80 CCL13 CCL19 CCL2 CCN2 CCN3 CCN4 CCN5 CCND1 CCNL1 CCSAP CD151 CD248 CD302 CD34 CD55 CD59 CD81 CD9 CDC42EP4 CDC42EP5 CDH11 CDH13 CDH19 CDK19 CDK2AP2 CDKN1C CDKN3 CDO1 CEBPB CEBPD CELF2 CENPC CEP131 CERCAM CERT1 CES1 CFD CFH CFL1 CHCHD10 CHI3L1 CHI3L2 CHL1 CHLSN CHN1 CHPF CHRDL1 CHSY1 CILP CIRBP CITED1 CITED2 CKAP4 CLDN1 CLEC11A CLIC4 CLMN CLU CMKLR1 CMYA5 CNN3 CNOT8 CNTN1 CNTN4 COCH COL12A1 COL14A1 COL15A1 COL1A1 COL1A2 COL21A1 COL28A1 COL3A1 COL4A1 COL4A2 COL5A1 COL5A2 COL5A3 COL6A1 COL6A2 COL6A3 COL8A1 COL9A3 COMP COX6C COXFA4L2 CPB1 CPE CPNE3 CREB3L2 CREB5 CREG1 CRIP1 CRIP2 CRISPLD2 CRLF1 CRYAB CSPG4 CSRP1 CST3 CTHRC1 CTSA CTSB CTSC CTSD CTSH CTSK CTSZ CUTC CXCL1 CXCL12 CXCL14 CXCL2 CXCL3 CYB5A CYBRD1 CYGB CYP1B1 CYP26B1 CYP4B1 CYP4X1 DAAM2 DAB2 DAP DCBLD2 DCLK1 DCN DCXR DDAH2 DDIT4 DDX17 DDX39B DDX3X DDX5 DEPP1 DHRS3 DIO2 DIO3 DISP1 DIXDC1 DKK3 DNAJB4 DNASE1L3 DOCK5 DOCK9 DPP4 DPP7 DPT DPYSL3 DRAP1 DSE DST DUSP1 DUT DYNLL1 DYNLT1 EBF1 EBF2 ECRG4 EDIL3 EFEMP1 EFHD1 EFNA1 EFNB1 EGFR EGR1 EGR3 EHBP1 EID1 EIF1 EIF1B EIF4A2 EIF4B EIF5A ELANE ELL2 ELMO1 ELOB EMILIN1 EMILIN2 EMP2 EMP3 ENAH ENDOD1 ENG ENO1 ENTPD2 EPB41L2 EPC1 EPHA3 EPHX1 EPN2 EPS8 ERBB2 ERRFI1 ETV1 EVA1B EZR F10 F2R F3 FAM107A FAM114A1 FAM184A FAM3C FAM43A FAM89B FAP FAXDC2 FBLIM1 FBLN1 FBLN2 FBLN5 FBN1 FBXO32 FCGRT FGD4 FGD6 FGF13 FGF7 FGFBP2 FGFR1 FGFR2 FGL2 FHL2 FHL3 FILIP1 FKBP10 FKBP11 FLNA FLRT2 FLRT3 FMO1 FMO2 FN1 FNBP1 FOS FOSB FOXC2 FOXD1 FOXD2 FOXN3 FOXO1 FOXP2 FRMD4A FRMD4B FSCN1 FSTL1 FUS FXYD1 FXYD5 FXYD6 FYN FZD2 G0S2 GABARAPL1 GADD45A GALNT1 GALNT10 GALNT15 GALNT5 GAP43 GAPDH GAREM1 GAS1 GAS6 GAS7 GCHFR GFRA1 GGT5 GLI1 GLUL GNAI2 GNAQ GNAS GNG11 GNG5 GNS GOLGB1 GOLIM4 GOLM2 GPC1 GPC3 GPM6B GPNMB GPRC5A GPSM2 GPX3 GRAMD2B GSN GSTO1 GUCY1A1 GUK1 GYPC H1-0 H1-10 H2AZ1 H3-3B H4C3 HAS1 HAS2 HCFC1R1 HDGFL3 HDLBP HES1 HES4 HEXIM1 HEYL HGF HIF1A HIF3A HILPDA HINT1 HLA-E HLF HMCN1 HMGA1 HMGB2 HMGCR HMGN1 HMGN2 HNRNPA1 HNRNPA2B1 HNRNPA3 HNRNPH3 HOXA7 HP HRCT1 HSF4 HSP90B1 HSPA1B HSPA2 HSPA5 HSPA6 HSPB1 HSPB6 HTRA1 HTRA3 ID1 ID2 ID4 IDS IER2 IER5 IFI27 IFRD1 IFT20 IGF1 IGFBP3 IGFBP4 IGFBP5 IGFBP6 IGFBP7 IGSF10 IKBIP IL18 IL32 INAFM1 INHBA INTS6 IPO5 IRF1 IRS2 IRX3 ISM1 ISYNA1 ITGA1 ITGA10 ITGA2 ITGA5 ITGA6 ITGAV ITGB1 ITGB4 ITGB5 ITGB8 ITGBL1 ITM2A ITPRIPL2 IZUMO4 JAG1 JAM2 JUN JUNB JUND KANK4 KCNK2 KCNT2 KCTD12 KCTD9 KDELR2 KDELR3 KIAA0040 KIAA1217 KIF22 KLF15 KLF2 KLF3 KLF4 KLF5 KLF9 KMT2A KMT2E KRT19 KTN1 L1TD1 LAMA2 LAMA4 LAMC1 LBP LCNL1 LEPR LEPROT LGALS1 LGALSL LGI4 LHFPL6 LIMD1 LMAN1 LMCD1 LMNA LMO3 LMO7 LMOD1 LMTK1 LONRF1 LOXL1 LPAR1 LPCAT2 LPP LRP1 LRRC59 LRRFIP1 LRRN4CL LTBP1 LTBP2 LTBP4 LUC7L3 LUM LXN LY6K LZTS1 MAB21L1 MACF1 MAF MAFB MAFF MAGED1 MAGED2 MAN1A1 MAOA MAP1B MAP1LC3B MAP3K20 MAP4 MAP4K4 MAPK10 MARCKS MARCKSL1 MATN2 MAZ MCAM MCTP1 MDK MEOX2 METRNL MFAP4 MFAP5 MFGE8 MGST1 MICAL2 MID1IP1 MIF MINDY2 MISP3 MKLN1 MLPH MLXIPL MMP2 MMP3 MRAS MRC2 MSN MSRB3 MSX1 MT-CYB MT-ND1 MT-ND2 MT-ND3 MT-ND4 MT-ND4L MT-ND5 MT1A MT1E MT1G MT1M MT1X MTCH1 MTSS1 MTUS1 MXD4 MYC MYCBP2 MYDGF MYH10 MYH9 MYL12A MYL12B MYL6 MYL9 MYO10 MYO1D MYO6 MYOC MZT2B N4BP2L2 NAMPT NAP1L1 NAPG NAV1 NBL1 NDRG1 NDRG2 NDUFS5 NEGR1 NFE2L2 NFIL3 NFKBIZ NGFR NHERF2 NHS NIBAN2 NICOL1 NID1 NLGN1 NME2 NNMT NOL3 NOTCH3 NOVA1 NPDC1 NPM1 NPR1 NR1D1 NR1D2 NR1H3 NR2F1 NR2F2 NR4A1 NR4A2 NREP NRP2 NTRK2 NTRK3 NUAK1 NUCB2 NUCKS1 NUPR1 OAF ODC1 OGFRL1 OLFML2A OLFML3 OMD OSR2 OST4 OSTC P2RY14 P3H1 P4HB PACSIN3 PAK3 PAMR1 PAPLN PARM1 PBX1 PCLAF PCM1 PCSK1 PCSK5 PCYOX1 PDCD5 PDE4D PDE4DIP PDGFA PDGFRL PDK4 PDLIM1 PDLIM3 PDLIM7 PDPN PDS5B PDZRN3 PDZRN4 PEAK1 PEAR1 PEBP1 PER3 PERP PFN1 PGM2L1 PHACTR2 PHACTR3 PHGDH PHIP PHLDA1 PHLDA2 PHLDB1 PHLDB2 PHPT1 PI16 PID1 PIK3R1 PIM1 PJA2 PKDCC PKIG PKM PLA2G2A PLAAT3 PLAC9 PLAGL1 PLAU PLCB4 PLCG2 PLCXD3 PLEC PLEKHA2 PLEKHA4 PLEKHB1 PLEKHH2 PLIN2 PLOD2 PLP1 PLP2 PLPP3 PLS3 PLXNA4 PMP22 PNISR PNKD PNN PNRC1 PNRC2 PODN PODNL1 POMP POSTN POU2AF2 PPDPF PPFIBP1 PPIB PPIC PPIG PPL PPM1K PPP1CB PPP1R10 PPP1R12A PPP1R12B PPP1R14B PPP1R15A PRDX4 PRELID1 PRELP PREPL PRG4 PRKCA PRKX PRNP PROX1 PRSS23 PRXL2A PSAP PSME2 PTBP3 PTCH1 PTGDS PTGES PTGFR PTGIR PTGIS PTGS2 PTMA PTMS PTPN11 PTPN13 PTPN9 PTX3 PXDC1 PXN PYCR1 RAB13 RAB30 RAB31 RAB3IL1 RAI2 RAMP2 RAP1B RARRES2 RASAL2 RASD1 RASSF4 RASSF8 RBM25 RBM3 RBM39 RBM43 RBMS3 RCN1 RCN3 RECK RELL1 RETREG1 REV3L RFLNA RGMA RGS16 RGS2 RGS22 RGS3 RGS6 RHOB RHOBTB3 RHOC RHOJ RIC3 RIMKLB RNASE4 RNF152 RNF157 RNF19A RO60 ROBO1 RPS27L RRAD RRAS RSBN1L RTKN RTN4 RUNX1T1 S100A10 S100A16 S100A6 S100B SAA1 SASH1 SAT1 SBDS SBSPON SCARA5 SCCPDH SCN7A SCN9A SCUBE1 SDC2 SDC4 SDF2L1 SEC31A SEC61B SEC61G SEC62 SELENOP SELENOS SELENOW SEMA3B SEMA5A SEPTIN7 SEPTIN9 SERF2 SERPINA5 SERPINE1 SERPINE2 SERPINF1 SERPING1 SERPINH1 SERTAD1 SET SF1 SFRP1 SFRP2 SFRP5 SH3BGRL3 SH3BP5 SH3PXD2A SHISA3 SHISA6 SIPA1L2 SLC12A2 SLC16A2 SLC16A7 SLC19A2 SLC1A2 SLC20A1 SLC22A3 SLC2A1 SLC43A3 SLC44A1 SLC44A2 SLC6A20 SLC7A2 SLC8A1 SLCO1C1 SLIT3 SLPI SMAD3 SMC4 SMIM14 SMOC2 SNED1 SNX21 SOCS3 SOCS5 SOD2 SOD3 SON SORBS1 SORL1 SOX5 SOX6 SOX8 SOX9 SPARC SPARCL1 SPART SPATA6 SPATS2L SPHK1 SPOCK1 SPON2 SPRED2 SPRY1 SPRY2 SPRY4 SPTAN1 SPTBN1 SQLE SREBF2 SRGN SRM SRPX SRRM2 SRSF3 SRSF5 SRSF7 SSPN SSR3 ST3GAL4 ST3GAL5 STARD13 STEAP4 STIM2 STK38 STMN1 STOM STXBP6 SULF1 SUN2 SVEP1 SYNE2 SYNJ2 SYNM SYNPO SYNPO2 SYTL4 TAC1 TACC1 TAF7 TAGLN TBX18 TC2N TCEA3 TCF4 TENM2 TENT5A TET1 TFPI TFPI2 TGFB1 TGFB1I1 TGFBR2 TGFBR3 TGM2 THBD THBS1 THBS2 THBS4 THSD1 THY1 TIAM1 TIMP1 TIMP3 TJP1 TKT TLE1 TLE4 TLNRD1 TLR4 TM4SF1 TMED3 TMED9 TMEM119 TMEM176A TMEM176B TMEM208 TMEM45A TMSB10 TMSB4X TMT1A TMTC1 TNC TNFAIP2 TNFAIP6 TNFAIP8 TNFRSF12A TNFRSF19 TNFSF10 TNIK TNNC1 TNNT2 TNRC6B TNS1 TNS2 TNXB TOB1 TPD52 TPD52L1 TPM1 TPM2 TPM3 TPM4 TRA2B TRIB2 TRIM22 TRNP1 TRPS1 TSC22D1 TSKU TSPAN14 TSPAN4 TSPAN8 TSPO TSPYL2 TTC3 TUBA1A TUBA1B TUBA1C TUBB TUG1 TUT4 TWIST2 TXN TXNDC17 TXNIP TYRO3 UACA UAP1 UCHL1 UNC5B UPP1 UQCRH USP53 USP54 VAMP2 VAT1 VCAN VEGFA VEGFD VIM VIT VMP1 VSIR WASF2 WNT5B WNT6 WWTR1 XG YAP1 YBX1 YIF1A YWHAE YWHAH ZBTB16 ZBTB20 ZC3H13 ZC3H6 ZEB2 ZFAND5 ZFP36 ZMAT1 ZNF322 ZRANB2
Column: pone.0296264.s012.xlsx-S4_File_Fib_Markers-gene

Paper: PMC10783777 (part 2 of 3)
